Source: Rummagene, which extracts columns of genes from supplementary tables. Genes are given as human symbols even where the study used another organism, and not in the table's order.

Genes (9): WTAP ALKBH5 GAPDH YTHDF2 FTO YTHDF1 YTHDF3 METTL3 METTL14
Column: animals-14-02434.nxml-Table_1-Gene_Name

Paper: PMC11350746
